Paper: PMC13654864 (part 2 of 2)
Source: Rummagene, which extracts columns of genes from supplementary tables. Genes are given as human symbols even where the study used another organism, and not in the table's order.

Column: ADVS-9999-e77890-s002.xlsx-Table_S3-Unnamed_6
Genes (129): ABI3BP, ACKR1, ADAMTS1, ADH1A, ADIRF, ALOX5AP, ANOS1, C7, CA2, CA4, CAV2, CAVIN2, CCL14, CD52, CD93, CDC20, CDH3, CDH5, CEACAM5, CFD, CLDN5, CLEC14A, CLEC3B, COL1A1, COMP, COX7A1, CPA3, CRABP2, CRTAC1, CRYAB, CST1, CXCL2, CYP4B1, DCN, DNASE1L3, ECRG4, EEF1A2, EPAS1, FAM107A, FAM162B, FCN1, FCN3, FOSB, FPR1, GCNT3, GKN2, GLIPR2, GNG11, GPC3, GPX3, HBA1, HBA2, HBB, HBEGF, HIGD1B, HMGB3, HOXA5, HSD17B6, ID3, IL6, INAVA, INMT, ITLN1, ITLN2, ITPKA, LAMP3, LDB2, LPL, LYVE1, MAMDC2, MARCO, MCEMP1, MMP11, MMP9, MMRN1, MS4A7, MT1M, OLR1, PCOLCE2, PDK4, PEBP4, PECAM1, PGC, PI16, PITX1, PLA2G1B, PLAC9, PODXL2, PRG4, PROM2, PTGDS, RAMP3, RGCC, S100A4, S100A8, SCGB1A1, SCGB3A2, SEMA6A, SERINC2, SFN, SFTPA1, SFTPA2, SFTPC, SFTPD, SLC2A1, SLPI, SMAD6, SOSTDC1, SOX18, SPARCL1, SPINK1, SPOCK2, SPP1, SRGN, SRPX, STX11, SVEP1, TEK, TGFBR3, TIMP3, TNNC1, TOP2A, TPSAB1, TSPAN7, TUBB3, TYROBP, VSIG4, VWF, WIF1

Column: ADVS-9999-e77890-s002.xlsx-Table_S3-Unnamed_7
Genes (14): ADH1B, AGER, CAV1, CD36, CLDN18, CLIC5, CYYR1, FABP4, FHL1, FMO2, MFAP4, TCF21, TMEM100, VIPR1

Column: ADVS-9999-e77890-s002.xlsx-Tab_S4-Unnamed_2
Genes (1478): AARS1, AASDHPPT, ABCE1, ABCF1, ABCF2, ACAT1, ACIN1, ACLY, ACO2, ACOT13, ACOT9, ACSL3, ACTA2, ACTB, ACTC1, ACTG1, ACTN1, ACTN4, ACTR1B, ACTR2, ACTR3, ACYP2, ADCY8, ADD3, ADK, AFAP1, AFDN, AFF4, AFG2A, AFG2B, AGAP3, AGO1, AGO2, AHCY, AHNAK, AHSA1, AIFM1, AK1, AK2, AK4, AK5, AKR1B1, ALDH18A1, ALDH7A1, ALDOA, ALKBH5, ALYREF, ANK2, ANKRD17, ANKZF1, ANLN, ANP32B, ANXA1, ANXA2, ANXA5, ANXA6, AP2A1, AP2A2, AP2B1, AP3B1, AP3D1, AP3M1, AP3M2, AP5Z1, APEX1, APMAP, APOA1, APOB, APOC1, APOH, APRT, AQR, ARCN1, ARF4, ARGLU1, ARHGDIA, ARHGEF2, ARID2, ARL1, ARPC2, ARPC4-TTLL3, ARPC5L, ASCC2, ASPH, ATAD3A, ATAD3B, ATG3, ATIC, ATP1A1, ATP1A3, ATP1B1, ATP2A2, ATP5F1A, ATP5F1B, ATP5F1C, ATP5F1D, ATP5MG, ATP5PD, ATP6V1A, ATP6V1C1, ATP6V1E1, ATP6V1G1, ATXN2, ATXN2L, AVEN, BAG3, BAIAP2, BAIAP2L1, BANF1, BASP1, BCAP31, BCAS2, BCCIP, BCKDK, BCL2L2-PABPN1, BCLAF1, BLVRB, BMS1, BOLA2B, BRD3, BRD4, BRIX1, BTF3, BTF3L4, BUB3, BUD23, BUD31, BYSL, C11orf68, C12orf43, C17orf75, C1orf35, C2orf80, C8orf33, CA2, CACNA2D1, CACYBP, CALD1, CALM2, CALR, CALU, CAMSAP2, CANX, CAPNS1, CAPRIN1, CAPZA2, CARHSP1, CASC3, CAV1, CAVIN1, CBR1, CCAR1, CCDC47, CCDC50, CCDC78, CCDC86, CCN1, CCNB1, CCNK, CCNYL1, CCT2, CCT5, CCT6A, CCT8, CD2BP2, CD44, CD55, CD59, CDC20, CDC37, CDC42BPB, CDC73, CDCP1, CDK11B, CDK2, CDKN2AIP, CDV3, CEBPZ, CENPV, CEP131, CEP170, CEP290, CEP55, CFL1, CHCHD1, CHERP, CHLSN, CHMP1A, CHMP4B, CHORDC1, CIRBP, CIT, CKAP4, CKAP5, CKB, CKMT1A, CLASP1, CLASP2, CLASRP, CLIC1, CLINT1, CLPTM1, CLPX, CLTA, CLTC, CLUH, CMSS1, CMTR1, CNN2, CNN3, CNOT11, CNOT12, COASY, COLGALT1, COPB2, COPG1, COPS3, COPS4, CORO1B, COX4I1, COX5A, COXFA4, CPM, CPNE1, CPNE3, CPNE8, CPSF6, CPSF7, CRIP2, CRK, CRKL, CRNKL1, CS, CSDE1, CSE1L, CSNK1A1, CSNK1G1, CSNK2A1, CSNK2B, CSRP2, CSTB, CTAG1A, CTDSP1, CTNNA2, CTNNBL1, CTNND1, CTPS1, CTSA, CTSD, CUL1, CUL3, CWC22, CYB5B, CYC1, CYCS, CYFIP2, DACH1, DARS1, DAZAP1, DBN1, DBNL, DCAF7, DCD, DDB1, DDOST, DDX1, DDX19B, DDX20, DDX21, DDX23, DDX24, DDX27, DDX28, DDX31, DDX3X, DDX41, DDX42, DDX46, DDX5, DDX50, DDX51, DDX52, DDX54, DDX56, DDX6, DECR1, DECR2, DEK, DENR, DHFR, DHX15, DHX16, DHX29, DHX30, DHX35, DHX37, DHX57, DHX9, DIAPH1, DIMT1, DIS3L, DKC1, DLAT, DLD, DLST, DNAJA1, DNAJA2, DNAJA3, DNAJB1, DNAJB6, DNAJC10, DNAJC2, DNAJC7, DNAJC8, DNAJC9, DNM1L, DNMT1, DOCK7, DPYSL2, DRAP1, DRG1, DROSHA, DSG2, DTD1, DTYMK, DUSP12, DUT, EBNA1BP2, ECT2, EDC3, EDF1, EDRF1, EEF1A2, EEF1B2, EEF1D, EEF1E1, EEF1G, EEF2, EFHD2, EFR3A, EHD1, EHD4, EIF1AY, EIF2A, EIF2AK2, EIF2B1, EIF2B4, EIF2S1, EIF2S2, EIF2S3, EIF3B, EIF3CL, EIF3D, EIF3E, EIF3F, EIF3G, EIF3H, EIF3I, EIF3J, EIF3K, EIF3L, EIF3M, EIF4A2, EIF4A3, EIF4E, EIF4E2, EIF4G1, EIF4H, EIF5, EIF5A, EIF5B, EIF6, ELAVL1, ELOA, EMD, EML5, ENO1, EPB41L2, EPB41L3, EPHA2, EPRS1, ERAL1, ERBIN, ERC1, ERCC2, ERH, ERLIN2, ERO1A, ERP29, ESF1, ETF1, ETFB, EWSR1, EXOSC1, EXOSC10, EXOSC2, EXOSC3, EXOSC4, EXOSC6, EXOSC7, EXOSC8, EXOSC9, EZR, F5, FABP5, FAF2, FAM111A, FAM120A, FAM193A, FAM50A, FAM76B, FAM91A1, FARSA, FARSB, FASN, FAU, FBL, FBLL1, FBXO11, FEN1, FGA, FH, FIP1L1, FKBP1A, FKBP3, FLG2, FLII, FLNA, FLNB, FLNC, FLOT1, FLOT2, FMNL2, FMNL3, FMR1, FNBP4, FOCAD, FSCN1, FTSJ3, FUBP1, FXR1, FXR2, G3BP1, G3BP2, GAPDH, GAR1, GARS1, GAS2L1, GATAD2A, GBX1, GCLM, GEMIN4, GIGYF2, GLIPR2, GLO1, GLRX3, GLUD1, GMPS, GNA11, GNA13, GNAI1, GNAI2, GNAI3, GNAQ, GNAS, GNB1, GNB2, GNB4, GNG12, GNL2, GNL3, GNL3L, GOLGA2, GOT1, GOT2, GPI, GPKOW, GPS1, GRHPR, GRK2, GRN, GRPEL1, GRSF1, GSPT2, GSS, GSTP1, GTF2B, GTF2F1, GTF2F2, GTF2I, GTF3C2, GTF3C3, GTF3C4, GTF3C5, GTPBP1, GTPBP10, GTPBP2, GTPBP6, GUF1, H1-10, H1-3, H1-5, H2AB1, H2AC18, H2AX, H3C1, H3C15, H4C11, HABP4, HACD3, HADHA, HADHB, HAGH, HARS1, HBA2, HDAC1, HDAC2, HDGFL2, HDLBP, HEATR9, HEXB, HJURP, HMGA1, HMGA2, HMGB1, HMGB2, HMGB3, HMMR, HNRNPA0, HNRNPA1, HNRNPA2B1, HNRNPA3, HNRNPD, HNRNPDL, HNRNPF, HNRNPH1, HNRNPH3, HNRNPK, HNRNPLL, HNRNPM, HNRNPU, HNRNPUL2, HP1BP3, HPCAL1, HPRT1, HRNR, HSD17B10, HSD17B4, HSDL2, HSP90AA1, HSP90AB1, HSP90B1, HSPA14, HSPA1B, HSPA5, HSPA8, HSPB1, HSPD1, HSPH1, IBA57, IDH3B, IFRD1, IGF2BP1, IGF2BP2, IGF2BP3, IGHMBP2, IKBIP, ILF2, ILF3, ILKAP, IMMT, IMP4, IMPDH2, INA, INPP5F, INTS14, IPO5, IPO7, ITGB1, ITGB2, ITPR3, ITPRID2, JUP, KARS1, KEAP1, KGD4, KHDRBS1, KHSRP, KIF13B, KIF23, KIF2A, KIF4A, KIFAP3, KIFC1, KLHDC1, KLHDC4, KPNA2, KRIT1, KRR1, KRT1, KRT10, KRT13, KRT14, KRT16, KRT19, KRT2, KRT222, KRT4, KRT5, KRT6A, KRT6B, KRT74, KRT8, KRT9, KTN1, LACTB, LAMB3, LAMP2, LAMTOR1, LANCL1, LAP3, LARP1, LARP4, LARP4B, LARP7, LAS1L, LASP1, LAT2, LDHA, LDHB, LEMD2, LEO1, LETM1, LIG3, LIN28B, LLPH, LMAN2, LMNA, LMNB1, LMNB2, LMO7, LRCH1, LRPPRC, LRRC47, LRRC59, LRRC8A, LRRFIP1, LRRFIP2, LSG1, LSM12, LSM14A, LSM3, LSM7, LUC7L2, LUC7L3, LUZP1, LYAR, LYN, MAGEA10, MAGED2, MAP1A, MAP1LC3B2, MAP4, MAP4K4, MAP7D1, MAP7D3, MAPK1, MAPRE1, MARCKS, MARCKSL1, MARK2, MARK3, MAT2A, MATR3, MBNL1, MCAT, MCM3, MCM4, MCM6, MCM7, MCRIP2, MCTS1, MDH1, MDH2, ME2, MED1, MED12, MED15, MED16, MED18, MED21, MED23, MED24, MED4, MED6, METAP1, METAP2, MFAP1, MFGE8, MIB1, MICAL2, MICU1, MIF, MKI67, MLLT1, MME, MOGS, MORC2, MOV10, MPG, MPRIP, MRE11, MRPL14, MRPS12, MRPS15, MRPS2, MRPS23, MRPS27, MRPS28, MRRF, MRTO4, MSH2, MSH6, MSN, MT-CO2, MT1G, MTA2, MTDH, MTHFD1L, MTHFD2, MTPAP, MTPN, MTREX, MUS81, MVP, MYBBP1A, MYEF2, MYH10, MYH8, MYH9, MYL12A, MYL6, MYLK, MYO1B, MYO1C, MYO1E, MYO5A, MYO6, MYOF, NAA10, NAA16, NAA50, NACA, NAMPT, NAP1L1, NARS1, NASP, NAT10, NCBP1, NCBP2, NCBP3, NCEH1, NCLN, NDRG3, NDUFA10, NDUFA5, NDUFA6, NDUFA8, NDUFB10, NDUFS2, NDUFS3, NDUFS8, NDUFV1, NEDD4, NEGR1, NELFA, NELFB, NEMF, NFIC, NFKB2, NFXL1, NHP2, NIBAN2, NIFK, NIP7, NIPSNAP2, NKRF, NMD3, NME1, NME1-NME2, NMNAT1, NMT1, NMT2, NOC4L, NOD1, NOL6, NOL7, NOL9, NOLC1, NOM1, NOMO1, NONO, NOP16, NOP2, NOP58, NPEPPS, NPM1, NQO1, NRDE2, NSMCE3, NSMCE4A, NSUN2, NT5E, NTPCR, NUCKS1, NUCLEOLIN, NUDC, NUDT5, NUFIP2, NUMB, NUMBL, NUSAP1, NUTF2, NXF2, OAS3, OCIAD1, OGDH, OLA1, ORC2, ORM1, ORM2, OTUD4, OTUD6B, P4HA1, P4HB, PA2G4, PABPC1, PABPC4, PACSIN3, PAF1, PAFAH1B1, PAG1, PAICS, PAK3, PAK4, PALLD, PARK7, PARP1, PATL1, PAWR, PAXBP1, PBDC1, PBXIP1, PCBP1, PCBP2, PCMT1, PCMTD1, PCNA, PCNP, PDAP1, PDCD11, PDCD2, PDCD2L, PDCD5, PDCD6, PDCD6IP, PDHA1, PDIA3, PDIA4, PDIA6, PDLIM5, PDLIM7, PDS5A, PDS5B, PEBP1, PEDS1-UBE2V1, PEG10, PES1, PEX19, PFAS, PFDN2, PFDN6, PFKM, PFKP, PFN1, PFN2, PGAM1, PGAM5, PGD, PGK1, PGM2, PHAX, PHB1, PHB2, PHF6, PHGDH, PHLDB2, PIN4, PKM, PKP4, PLAUR, PLCD3, PLD3, PLEC, PLIN3, PLRG1, PLS3, PNPT1, POLR1A, POLR1B, POLR1C, POLR1E, POLR2B, POLR2H, POP1, POTEE, POTEJ, PPA1, PPA2, PPAN-P2RY11, PPAT, PPFIBP1, PPIB, PPIH, PPIL1, PPIL2, PPIL4, PPP1CA, PPP1CB, PPP1CC, PPP1R10, PPP1R7, PPP1R9B, PQBP1, PRAF2, PRC1, PRDX1, PRDX3, PRDX4, PRDX5, PRDX6, PRKCA, PRKD1, PRKD2, PRKDC, PRKRA, PRMT1, PRNP, PROSER3, PRPF19, PRPF31, PRPF40A, PRPF6, PRPF8, PRPS1, PRR11, PRR12, PRRC2C, PSIP1, PSMA1, PSMA2, PSMA3, PSMA4, PSMA6, PSMA7, PSMA8, PSMB1, PSMB3, PSMB6, PSMC4, PSMC6, PSMD11, PSMD12, PSMD8, PSME1, PSME2, PSPC1, PTBP1, PTBP3, PTCD3, PTGES3, PTPRK, PUF60, PUM1, PUM3, PURA, PURB, PWP1, PXDN, PXN, PYM1, QPCTL, RAB10, RAB11B, RAB14, RAB15, RAB1B, RAB2A, RAB2B, RAB35, RAB5C, RAB6A, RAB7A, RABL6, RAC1, RACGAP1, RACK1, RAD21, RAD23B, RAD50, RAE1, RALA, RALB, RALY, RAN, RANBP1, RANGAP1, RAP1B, RAP2C, RARS1, RARS2, RAVER1, RBBP4, RBBP7, RBM14, RBM17, RBM25, RBM26, RBM27, RBM28, RBM3, RBM33, RBM34, RBM42, RBM46, RBM5, RBM7, RBMX, RBMX2, RCC1, RCC2, RCL1, RCN2, RDX, RECQL, REXO4, RFC1, RFC2, RFC3, RFC4, RGS19, RGS20, RHOA, RIOK1, RIOX1, RMDN1, RNPS1, RP1, RPA1, RPA3, RPAP3, RPL10, RPL10A, RPL11, RPL12, RPL13, RPL13A, RPL15, RPL17, RPL17-C18orf32, RPL18, RPL19, RPL21, RPL22, RPL22L1, RPL23, RPL23A, RPL24, RPL26, RPL26L1, RPL27A, RPL28, RPL29, RPL3, RPL30, RPL31, RPL32, RPL34, RPL35, RPL35A, RPL36, RPL36A, RPL37A, RPL38, RPL39, RPL5, RPL7, RPL7A, RPL8, RPL9, RPLP1, RPLP2, RPN1, RPP30, RPP40, RPS10, RPS11, RPS12, RPS13, RPS14, RPS15, RPS15A, RPS16, RPS18, RPS2, RPS20, RPS21, RPS23, RPS24, RPS25, RPS26, RPS27, RPS27A, RPS28, RPS29, RPS3, RPS3A, RPS4X, RPS5, RPS6, RPS6KA5, RPS7, RPS8, RPS9, RPSA, RRAS, RRAS2, RRBP1, RRP1, RRP15, RRP1B, RRP7A, RRP9, RRS1, RSBN1L, RSL1D1, RSL24D1, RSU1, RTCB, RTL8C, RTN4, RTRAF, RUVBL1, RUVBL2, S100A10, S100A8, SAA1, SAA2-SAA4, SAE1, SAMD9, SAMHD1, SARS1, SART1, SART3, SBDS, SCAF8, SCAMP3, SCRIB, SCRN1, SDAD1, SDHA, SDHB, SEC62, SEC63, SEH1L, SELENOH, SEPTIN10, SEPTIN11, SEPTIN7, SEPTIN9, SERBP1, SERPINB6, SERPINE1, SERPINH1, SET, SETD3, SETSIP, SF1, SF3A1, SF3A2, SF3B1, SF3B2, SF3B6, SFSWAP, SFXN1, SGPL1, SGTA, SH3BGRL3, SH3GLB1, SH3KBP1, SHMT2, SHOC2, SIPA1L3, SKIC3, SKIC8, SKP1, SLAIN2, SLBP, SLC16A3, SLC25A1, SLC25A11, SLC25A3, SLC25A5, SLC3A2, SMARCA1, SMARCAL1, SMARCD2, SMARCE1, SMC1A, SMC4, SMC5, SMC6, SMCHD1, SMG6, SMN1, SMNDC1, SMU1, SMURF1, SMURF2, SNAP23, SNRNP200, SNRNP40, SNRNP70, SNRPA1, SNRPB, SNRPB2, SNRPD1, SNRPD2, SNRPD3, SNRPE, SNRPF, SNU13, SNW1, SNX3, SNX9, SORD, SPATS2, SPATS2L, SPECC1, SPECC1L, SPOUT1, SPTAN1, SPTBN1, SPTLC1, SQSTM1, SRC, SRFBP1, SRI, SRP14, SRP54, SRP68, SRP9, SRPK1, SRPK2, SRPRA, SRPRB, SRRM1, SRRT, SRSF1, SRSF10, SRSF11, SRSF3, SRSF5, SRSF7, SRSF8, SRSF9, SSB, SSBP1, SSR1, SSR4, SSRP1, ST13, STAU2, STMN2, STOM, STOML2, STON2, STRAP, STT3A, SUGP2, SUMO3, SUPT16H, SVIL, SYNCRIP, SYPL1, TAGLN2, TALDO1, TARBP2, TARDBP, TARS1, TBC1D10B, TBC1D5, TBCA, TBCB, TCEA1, TCERG1, TCF25, TCHH, TCIRG1, TCOF1, TCP1, TDRD3, TECR, TEDC1, TEX10, TFAM, TGFB1, THAP11, THOC1, THOC2, THOC3, THRAP3, THYN1, TIMM13, TIMM50, TIPRL, TJP1, TK1, TKT, TLN1, TMA16, TMEM33, TMEM43, TMPO, TNPO1, TOE1, TOM1L2, TOMM70, TOP1, TOP2A, TOP2B, TOP3B, TOR4A, TPD52L2, TPI1, TPM1, TPM2, TPM3, TPM4, TPRN, TPX2, TRA2A, TRAP1, TRIM21, TRIM25, TRIM41, TRIM56, TRIP4, TRIR, TRMT112, TSLIG3A, TSPYL1, TSPYL5, TSR1, TSR3, TUBA1A, TUBA1B, TUBA1C, TUBB, TUBB2B, TUBB3, TUBB4A, TUBB4B, TUBB6, TUBG1, TUFM, TWF1, TXLNA, TXLNG, TXN, TXNDC12, TXNDC5, TXNRD1, U2AF1, U2AF2, U2SURP, UACA, UAP1, UBA1, UBAP2, UBAP2L, UBE2D3, UBE2I, UBE2K, UBE2L3, UBE2L6, UBE2M, UBE2N, UBE2NL, UBE2T, UBLCP1, UCHL1, UFL1, UGDH, UHRF1, UMPS, UPF1, UPF2, UPF3B, UQCRB, UQCRC1, UQCRC2, UROD, USO1, USP39, USP40, UTP18, VAPA, VARS1, VASP, VCL, VCP, VCPIP1, VDAC2, VPS29, VPS35, VPS4B, VRK1, WBP11, WBP2, WDR18, WDR33, WDR5, WDR59, WDR74, WDR77, WDR82, WDR83, WRNIP1, XAB2, XDH, XPNPEP3, XPO1, XRCC5, XRCC6, XRN1, YARS1, YARS2, YBX1, YBX3, YES1, YKT6, YME1L1, YTHDC2, YTHDF1, YTHDF2, YTHDF3, YWHAB, YWHAH, YWHAQ, YWHAZ, YY1, ZC3H15, ZC3H4, ZC3H7A, ZC3H7B, ZC3HAV1, ZC3HAV1L, ZCCHC3, ZCCHC8, ZFP91, ZFR, ZGPAT, ZNF207, ZNF598, ZNF622, ZRANB2, ZYX
